Paper: PMC9436378
Source: Rummagene, which extracts columns of genes from supplementary tables. Genes are given as human symbols even where the study used another organism, and not in the table's order.

Column: pnas.202206610.nxml--Seq_alignment_info
Caption: In red, the linear regression. The names correspond to genes that we comprehensively analyzed (**Table 1**)  Results from the comprehensive PS analyses of the genes of interestGeneFYCO1POLA1PRIM1PRIM2RIPK1TMPRSS2ZNF318
Genes (6): RIPK1, FYCO1, PRIM2, TMPRSS2, ZNF318, PRIM1
